Source: Rummagene, which extracts columns of genes from supplementary tables. Genes are given as human symbols even where the study used another organism, and not in the table's order.

Genes (7): RPS18, RPS15, RPS16, RPS17, RPS19, RPS5, RPS13
Column: se4c03260_si_001.pdf-0-S2

Paper: PMC12038881
